Gene lists read by software from the paper's tables and supplementary files (Rummagene). Names were converted to human gene symbols, whatever the organism studied; row order is not kept.

Genes (24): ABCG8 AK2 BLM CBL CFHR3 CYCS ELANE FANCE FLNA GFI1B ITGA2B LYST MAGT1 NPAT PRF1 RBM8A RPS17 RPS24 SIRT4 STAT5B TERF2IP TP53 VHL ZAP70
Column: 41408_2020_386_MOESM3_ESM.xlsx-Sheet1-Unnamed_1
Caption: Supplemental Table 1

Genes (24): ACD ATR BLOC1S6 CD27 CFHR4 DCLRE1B ERCC4 FANCF FOXN1 GP1BA ITGB3 MAD2L2 MECOM MPL NRAS PRKACG RECQL4 RPS26 RPS27 SIRT5 STIM1 TERT TRNT1 VPS13B
Column: 41408_2020_386_MOESM3_ESM.xlsx-Sheet1-Unnamed_2
Caption: Supplemental Table 1

Genes (24): ACTN1 BRCA1 CD3D CDIN1 CFHR5 DCLRE1C ERCC6L2 FANCG FOXP3 GP1BB ITK MYH9 ORAI1 PGM3 PTPRC RPL11 RPS28 RPS7 SAMD9L SLC37A4 STN1 THBD TSR2 VPS45
Column: 41408_2020_386_MOESM3_ESM.xlsx-Sheet1-Unnamed_3
Caption: Supplemental Table 1

Genes (24): ADA BRCA2 CD3E CDAN1 CFI DDX41 ETV6 FANCI FYB1 GP9 JAK3 NAF1 PALB2 PUS1 RAB27A RPL15 RPS29 RTEL1 SLC7A7 SRP54 STX11 TINF2 VWF YARS2
Column: 41408_2020_386_MOESM3_ESM.xlsx-Sheet1-Unnamed_4
Caption: Supplemental Table 1

Genes (23): ADAMTS13 BRIP1 CD40LG CHEK2 CLPB CXCR2 DGKE FADD FANCL G6PC3 HAX1 KDM1A NBEAL2 PARN RAC2 RAD51 RPL26 RUNX1 SEC23B SLFN14 STXBP2 TNFRSF13B WAS
Column: 41408_2020_386_MOESM3_ESM.xlsx-Sheet1-Unnamed_5
Caption: Supplemental Table 1

Genes (22): ALAS2 C3 CD46 CSF3R DKC1 EPO FANCA FANCM GAR1 HOXA11 JAGN1 KRAS NBN PAX5 RAD50 RFWD3 RPL35A SAMD9 SLC19A2 SLX4 TUBB1 WIPF1
Column: 41408_2020_386_MOESM3_ESM.xlsx-Sheet1-Unnamed_6
Caption: Supplemental Table 1

Genes (23): ANKRD26 CARD11 CFB CTC1 DNAJC21 FANCB FAS GATA1 GLRX5 IKZF1 LAMTOR2 NHEJ1 PIK3CD RAD51C RPL27 RPL5 SBDS SLC25A38 SRC STK4 TBX1 UBE2T WRAP53
Column: 41408_2020_386_MOESM3_ESM.xlsx-Sheet1-Unnamed_7
Caption: Supplemental Table 1

Genes (22): AP3B1 CASP10 CFH CTLA4 DNMT3B FANCC FASLG GATA2 IL2RG JAK2 LIG4 NHP2 PNP RAG1 RPL35 RPS10 SH2D1A SRP72 TCIRG1 TCN2 UNC13D XIAP
Column: 41408_2020_386_MOESM3_ESM.xlsx-Sheet1-Unnamed_8
Caption: Supplemental Table 1

Paper: PMC7673118
